Paper: PMC12785487
Gene lists read by software from the paper's tables and supplementary files (Rummagene). Names were converted to human gene symbols, whatever the organism studied; row order is not kept.

Column: ijms-27-00310.nxml-Table_1-Symbol
Genes (26): CCDC89 AARD RLBP1 MS4A3 AKR1C1 CST5 CSRP1 SLCO1B3 TRIML1 CLEC10A PCYT1B USP6 OR2H1 KLK14 NPLOC4 CNR1 ZNF222 TPD52 PISD PES1 PSG5 CGA KLHL4 KRTAP9-9 HLA-DRB5 ANGPT1

Column: ijms-27-00310.nxml-Table_2-Symbol
Genes (23): CLEC10A ANGPT1 USP17L2 CCDC89 AKR1C1 OR10X1 FLVCR2 UXS1 EGF CLPS CSRP1 TRIML1 CAMK2B DEFA1 ZNF222 HLA-DRB5 MTUS1 PDIA4 CNR1 CCNB3 MS4A3 KRT80 PES1
